Paper: PMC3788176
Source: Rummagene, which extracts columns of genes from supplementary tables. Genes are given as human symbols even where the study used another organism, and not in the table's order.

Column: v1.xml-Table_38_2-Unnamed_0
Genes (6): TRPC3, TRPC4, TRPC7, TRPC5, TRPC1, TRPC6
